Gene lists read by software from the paper's tables and supplementary files (Rummagene). Names were converted to human gene symbols, whatever the organism studied; row order is not kept.

Genes (5): ARHGEF1, DOCK8, SOS1, TRIO, VAV1
Column: MCO2-6-e70362.nxml-TABLE_2-GEF

Paper: PMC12475976
